Source: Rummagene, which extracts columns of genes from supplementary tables. Genes are given as human symbols even where the study used another organism, and not in the table's order.

Genes (17): CASP3, CASP1, BAK1, CHMP4A, IL18, BAX, ELANE, CHMP2A, CHMP6, HMGB1, IL1A, IRF2, TP63, CHMP4C, CHMP3, IRF1, GSDMD
Column: TCA-15-215.nxml-TABLE_2-Gene

Paper: PMC10803221
